Paper: PMC10598070
Source: Rummagene, which extracts columns of genes from supplementary tables. Genes are given as human symbols even where the study used another organism, and not in the table's order.

Column: 41419_2023_6207_MOESM2_ESM.xlsx-Sheet1-Unnamed_1
Caption: The EMT-related dataset (Supplementary Table **1**)  Supplementary Table 1
Genes (1011): GRN ACTL6A ATM TPBG ELAVL1 KCNH1 SPDEF CCND2 CXCL12 RB1 NDRG2 IRF6 ID2 CAVIN1 HINT2 NTRK3 KRT18 TNFSF10 MYB NEDD4L IL22 CCR6 SPOP PDPN ADIPOQ TYMS RHOG KDM4B PHLDA1 SNW1 GRIN1 AKT1 THBD HOXD9 PITPNM1 SMAD2 EGFL7 TLE1 S100P CSNK2B RHOA HNRNPAB SP1 CSPG4 PCBP1 KL GH1 BCL2L1 ZFP36 LRG1 CCL18 F2RL2 IRF8 LTBP1 HDAC1 GNA13 CTNND1 RGS3 EPHA2 VASH2 FGF2 FOXO3 SIAH1 SUFU HTN1 LIMA1 PLAGL2 CXCL9 MARVELD3 ARMC8 ST6GAL1 MMP1 KIF5B ADAM10 FLOT2 EIF5A2 MRTFB ATXN1 CCL21 ILK DDR2 MSX2 FUT4 TLR4 ACTA2 OCLN VCP MCRIP1 SIN3A PRSS8 SCRIB TRPS1 CCN2 EHD2 ALDOB LRRFIP1 BTBD7 CYP7B1 RDX EPB41L3 TFCP2 LIF ERRFI1 ACKR4 TGFBR3 IGF1R BRF2 NEUROG3 PKP3 PHLDA2 MTUS1 CCR5 SENP1 DDX5 WNT6 ESRP2 TM4SF5 SCIN FGFR1 DNMT1 MMP3 NAMPT AQP9 ERBIN SPRY2 CCL25 AXIN2 ST14 CDH2 ROR1 CX3CL1 PAK1 BMP4 NRP2 CD36 TEAD2 UIMC1 CXCR2 ANG STC2 LATS1 RBFOX3 BMP6 DDR1 TIMP2 TNXB TBK1 MMP8 CEBPA NFKBIA IL4 CAMK1D PTGS2 MAPK1 AGTR1 HDAC6 SMAD7 AXL TCF21 SETD7 GLRX HDGF TLE4 KAT2B MAP3K3 GPI BOP1 AJAP1 EZR FSCN1 SUZ12 CTNNB1 TFDP3 HSPA5 LAMA5 S100A9 RNF111 IDH2 GLI1 CXCL16 EPB41L5 ECT2 DYRK2 EGLN3 PIM2 IFT88 SALL4 CREBBP EFEMP1 SLC39A6 PLS3 SMC3 MAGED1 HIF1A FOXK2 CBY1 AGER GSK3A JAG2 PAK5 MAP4K4 RELA KMT5A NUBPL ZNF143 CCL3 RORC LGALS1 MGLL HOOK1 TCF4 AR TUFT1 KDR NME1 TRIM33 NANOG MTOR ACVR1 FOXN1 EGF TET1 HOXB13 FOXC2 IKBKG IDH1 TRIM28 F2 TXNIP NANOS3 TIMP3 LMNB1 ETS1 FGFR2 CARD10 CCN6 MAP3K7 CDH5 COL8A1 HDAC5 ZMYND8 XRN2 ROR2 TYRO3 SEMA4A GDF15 TIMELESS ANXA5 GPR32 CPEB1 GREM1 SOCS3 SOD2 NUCB2 POSTN RPS6KB1 NR2C2 JARID2 IL17A ZFYVE9 UCP2 NOTCH3 SOX3 GMNN FN1 HMGB1 MAPK14 HSPB1 CLK2 HRAS FOSL1 TUFM ZNF746 AQP5 NTN1 CERS6 TMPRSS4 ABCC3 CMTM8 INPP4B HDAC3 GKN2 ITGB4 SREBF1 KLF4 TAB1 SIM2 SDC2 TRIM62 LASP1 GIPC2 YWHAG IGFBP7 EDNRA IL17RD NUMB TGFB3 CD44 PDCD4 CREB1 PAX2 HIC1 VIM CYP3A5 CD274 VSNL1 FAS PROM1 WWTR1 BMP2 SFTPC LYPD3 VWCE PROP1 RPL22L1 TXN2 AMHR2 SATB1 KRT8 RASAL2 ETS2 HSPA4 CRP PKD1 STAT5B FBXO11 NOTCH2 PRDX1 ROS1 MUC4 SNAI1 VSIG4 ESR1 SMC1A ROCK1 CIRBP GAB2 EMP3 PIK3R3 HNF4A NKX3-2 TRPC5 PIK3CA MZF1 FERMT2 PEAK1 UBR5 FBLN5 CTHRC1 QKI EZH2 CCL5 WNT1 MDM4 KRAS MYL2 BATF2 LAMC2 FOXN3 RGCC EHMT2 HAND1 TNFSF11 SFRP2 SALL1 PRUNE1 SMAD3 TXN AXIN1 CDKL2 JAG1 NUCLEOLIN WNT3A NOTCH1 MMP2 NFKB1 NR5A2 PIK3R1 DKK1 STK33 NRP1 DNAJB6 HOXB9 KHDRBS1 MSN HMGB3 IMP3 NHERF1 WWOX ERF BDNF CRK CYP4Z1 WNT5A EIF4E PRKCA WNT5B RAF1 ITGB1 IL1B GPC3 FLT1 PTEN HIP1 HAVCR2 CEP164 ELK3 LAMA1 PDGFB CBLB IGF1 CDX2 MAPK8 LYN LIMS1 ARHGEF12 PFN2 ITCH CAPNS1 KDM5B ANGPTL4 ROCK2 ING4 CCNA2 AGR2 SHC1 ART1 IL6R ONECUT2 PEG10 MMP19 MMP14 HPGD FBP1 FHL2 ADAM17 STAT5A SMURF2 YWHAZ RHOC PTN IL27 RBM8A TGM2 LEF1 ADM AFAP1L2 CEBPB LGR4 ELF5 S100A8 SPOCK1 ID1 MUC2 HSF1 CYB5R1 PARP1 LMNA PROKR1 HSP90AA1 TGFBR1 PDGFD PLAC8 TBL1XR1 MYC ALK GSK3B MYCN SMAD4 LEP FLNA RNH1 EFNB2 SEMA3E ERN1 SRF CCN1 YPEL3 MACC1 SHH MAP3K4 C5AR1 MYBL2 BRD4 NR1H3 PPARG PTPA NES HS3ST3B1 ITGA6 POPDC1 PGF ETV4 KDM5A GLI2 MLLT3 RNF8 KRT7 CTSZ OLA1 RBP2 SMAD9 MAPK3 PCMT1 SCUBE3 CUL3 EIF2S1 SOX4 EHD1 KRT19 LGALS3 RHOB ACTG2 P2RY2 PLXND1 TIPE2 NOTCH4 PSME3 DKK3 ERBB2 PPP1R8 GLS CAPZA1 CRKL FCN2 PITPNM3 TNFSF15 MUC16 NPPA EP300 CCN5 OPRM1 TP53 AQP3 KLF6 BAG3 GOLPH3 RASA1 MTHFD2 TWIST1 GLIPR2 TJP1 FOXJ2 PCDH9 PRKCQ PAWR PLAUR HMGA2 MTA1 KLK6 KLF5 DLX2 KAT8 REPIN1 ASCL1 NFIL3 TGFB1I1 LGR5 DCLK1 GEMIN2 TNC EPHA4 PRKAA1 TERT SOX5 HSPB2 PLA2G4A EIF5A FOXR2 TRIM37 PTPN6 ELK1 MYD88 CCL22 MTA3 DLX4 RAB22A BTRC EPS8 MTDH AHR H2AX LRIG1 CTNNBIP1 HPSE ARRB1 FSTL1 JUN PBXIP1 NTRK2 TWIST2 TGFB2 CD24 RUNX3 ESRRB CSK SETDB1 LETMD1 NANOGP8 AURKA SRC PPM1D NF1 HIPK2 AKTIP STK26 HDAC9 CDKN2A HMOX1 CDKN1A ANXA1 KRT17 PRMT1 F2R EGR1 PDGFRB STAT1 TNF AJUBA SEMA4C EXOC4 FBXO45 CXCL8 SCUBE2 NOX1 FGF9 MRC2 FOXP2 TBX2 PARD3 ENO1 BRMS1 SOX9 HOXA13 CLDN1 FURIN TBX20 SKIL CTSL PTK2 TUG1 STK11 ANPEP PTP4A2 PADI4 IGFBP3 SKI NCSTN ALAD F11R ZEB2 TRIM11 NUAK1 FOXA1 SLC2A1 CUX1 UHRF1 LOXL3 SPP1 CDH11 CDH1 IGSF8 SRI PEBP4 HGF POU5F1 BBC3 ESRRA EIF3I HK2 HRG GOLM1 PEBP1 KIT MCAM SERPINF1 LHX2 PCGF2 BRD7 TSC1 TP53INP1 PAK4 VHL KLF8 UCHL3 ABCB1 CAV1 FGF19 SPARC GLS2 CIP2A SQSTM1 DAB2IP CDH13 POMC SPRR2A ENG PPARGC1A SIAH2 SLC30A7 RACK1 CD151 ERG ASCL2 DAB2 STIM1 EPHA8 CLDN7 NOG TGFB1 CCND1 UHRF2 LOXL2 MCL1 PRKCI NTN4 RAC1 S100A6 VGLL4 FKBP5 TGFBR2 TP53BP2 ZEB1 CXCR4 CCR2 USP9X TGFA YAP1 APBB1 CDKN1B MSI2 XBP1 EEF1D FERMT1 IL23A ELL3 KDM3A BIRC2 TNFRSF11A CRIPTO RAB43 NR1I2 CDK5 VANGL1 ELSPBP1 SATB2 PIN1 VDR OSM HOXB7 DNMT3B FBLN1 CRMP1 HBEGF FOXM1 VCAN ALX4 CRIM1 SOX2 CSF2 ZNF217 S100A4 EPHB2 PTPN11 HOXA9 CXCL5 JAK2 JUNB BMI1 MARVELD1 SIRT1 CDC42 TBX3 EML4 NREP CD63 ITGA2 UBE3C EPCAM SERPINI1 CDK14 E2F1 ETV1 PRRX2 PGRMC1 MAP2K1 FOXC1 ALDH1A1 BCL2 LCN2 PDE4A MMP7 FHOD1 STIM2 MICAL2 NKX6-1 SKP1 SERPINB4 MAPK7 COL8A2 CTBP1 FZD7 EIF4G1 LIN28A TLN1 MMP13 GATA1 TIMP1 BMP7 PRRX1 BSG RUNX1 MET MEF2D NR2F2 FGF1 USP22 PRKAA2 PRKCE PTPN14 VTN BHLHE40 CDK3 ADAM12 CA9 FRAT1 PTPRZ1 NFIC YBX1 BRCA1 EIF2AK3 EXOC7 ITGB3 NLRP3 PTP4A3 HDAC8 CD14 GOLGA2 SCEL SPRY1 DICER1 TCF3 CCL2 GSN MMP9 IL11 BIRC5 CNTN1 CEMIP MMP11 ANXA2 PROX1 AKT2 FAM3C EPAS1 IL6 MGAT3 TRAP1 CEACAM6 IRGM GAPDH IRS2 LOX MBD3 KLF17 NR4A1 FST EDN1 EPHB3 TNS1 TNFSF12 MDK DVL2 TCF7 MDM2 SLIT3 SIRT3 PDCD1 ITGA3 NDRG1 LRP6 ITGB6 ISG15 NODAL KDM1A CCNG2 GLO1 CEACAM5 TBXT AGO2 MAGEC2 GJB1 GRHL2 PDCD6IP BRAF WASF3 ST8SIA1 TACC3 MUC1 HES1 FBXW7 SKP2 EPO HAS2 STAT3 CXCL13 TRPM8 TSC2 ACTN4 MITF IL18 SOX17 RASSF1 FHL1 HOXA10 FASN TIAM1 ZYX KDM6B CRYAB EED FZD2 PAQR3 FOXO4 GATA6 CFTR CLDN4 JAK3 SNAI2 YY1 TEAD1 PTX3 CLU FSCN2 CCNDBP1 ATP5MK GJB2 HDAC2 PARD6A PSTPIP1 BCL6 G3BP1 SENP2 TRIM16 NCOA3 CCL20 CD82 GATA3 CCR7 TP63 FMR1 PAG1 LEFTY1 VEGFA SIX1 ITGA5 ABCG2 ESR2 DAPK1 SERPINE1 FOXA2 MMD SDC1 MST1R PTHLH WNT11 SPHK1 CCR9 H2AZ1 CYP1B1 CEACAM1 F3 MICALL2 POGLUT1 OVOL2 SPZ1 KCNN4 WT1 MAD2L2 MED28 TP73 ZBTB33 IRS1 MRTFA CKS2 ESRP1 KDM6A CXCL14 PCSK1 CUL4A ARHGEF2 NMI SON HDAC4 LGALS9 HS6ST2 L1CAM S100A2 FSHR CBR1 EGFR FOXQ1 MICA SEMA7A FOXO1 PBX3 MSLN TET3 TP53BP1 CCL19 RUNX2
